Paper: PMC10336034
Source: Rummagene, which extracts columns of genes from supplementary tables. Genes are given as human symbols even where the study used another organism, and not in the table's order.

Column: msad150.pdf-6-Gene
Genes (10): DRC7, RCOR1, ELP2, CDC123, ODF1, ADAMTS1, PDIK1L, SDC1, SF3B6, TIMM50
